Gene lists read by software from the paper's tables and supplementary files (Rummagene). Names were converted to human gene symbols, whatever the organism studied; row order is not kept.

Genes (8): EGFR, GAPDH, HSP90B1, HSPA1A, HSPA5, PTGS2, PTX3, SOD1
Column: Table2.docx-0-Gene_name
Caption: Click here for additional data file

Paper: PMC10116072
